Paper: PMC9516500
Source: Rummagene, which extracts columns of genes from supplementary tables. Genes are given as human symbols even where the study used another organism, and not in the table's order.

Column: 12014_2022_9371_MOESM1_ESM.docx-0-Interleukins_1
Caption: SOMAscan (v4) platform to measure 5284 circulating proteins from each participant, and then prioritized **1**  Additional file 1: List of immunity-related proteins measured
Genes (36): IL5, IL37, IL17A, IL31, IL27, IL17C, IL32, IL16, IL36B, IL10, IL22, IL19, IL17D, IL13, IL15, IL17F, IL2, IL38, IL3, IL7, IL1B, IL36G, IL9, IL20, IL25, IL26, IL34, IL36A, IL6, IL4, IL24, IL11, IL17B, IL18, IL1A, IL21

Column: 12014_2022_9371_MOESM1_ESM.docx-1-CC_chemokines_1
Caption: SOMAscan (v4) platform to measure 5284 circulating proteins from each participant, and then prioritized **1**  Additional file 1: List of immunity-related proteins measured
Genes (23): CCL25, CCL26, CCL27, CCL14, CCL11, CCL7, CCL28, CCL8, CCL17, CCL22, CCL15, CCL24, CCL23, CCL16, CCL13, CCL20, CCL5, CCL2, CCL1, CCL21, CCL19, CCL3, CCL18

Column: 12014_2022_9371_MOESM1_ESM.docx-2-CXC_chemokines_1
Caption: SOMAscan (v4) platform to measure 5284 circulating proteins from each participant, and then prioritized **1**  Additional file 1: List of immunity-related proteins measured
Genes (13): CXCL14, CXCL16, CXCL12, CXCL17, CXCL5, CXCL2, CXCL10, CXCL6, CXCL8, CXCL1, CXCL9, CXCL11, CXCL13

Column: 12014_2022_9371_MOESM1_ESM.docx-3-Interferons_1
Caption: SOMAscan (v4) platform to measure 5284 circulating proteins from each participant, and then prioritized **1**  Additional file 1: List of immunity-related proteins measured
Genes (17): IFNA10, IFNA5, IFNL3, IFNB1, IFNA21, IFNL2, IFNA16, IFNA4, IFNG, IFNA8, IFNW1, IFNA7, IFNA6, IFNA14, IFNL1, IFNA1, IFNA2

Column: 12014_2022_9371_MOESM1_ESM.docx-5-Soluble_interleukin_receptors_1
Caption: SOMAscan (v4) platform to measure 5284 circulating proteins from each participant, and then prioritized **1**  Additional file 1: List of immunity-related proteins measured
Genes (34): IL2RA, IL17RA, IL33R, IL12RB2, IL11RA, IL27RA, IL18R1, IL21R, IL2RG, IL17RB, IL22RA2, IL1RAP, IL12RB1, IL6R, IL20RB, IL4R, IL10RB, IL13RA1, IL23R, IL20RA, IL1R1, IL36R, IL31RA, IL3RA, IL5RA, IL1RN, IL22RA1, IL17RD, IL18RAP, IL7R, IL1RAPL2, IL1R2, IL17RC, IL2RB

Column: 12014_2022_9371_MOESM4_ESM.docx-0-Cluster_B
Caption: Each cluster contained a heterogeneous set of proteins (Additional file **4**)  Additional file 4: Protein clusters
Genes (16): IL10, CXCL6, IFNA2, CXCL8, IL5, IFNA5, TLR4, IL21, IL26, CXCL17, IL31, CCL2, IFNA1, CXCL11, MIF, IL36A

Column: 12014_2022_9371_MOESM4_ESM.docx-0-Cluster_C
Caption: Each cluster contained a heterogeneous set of proteins (Additional file **4**)  Additional file 4: Protein clusters
Genes (17): IL18R1, IL2RG, IL20RB, CCL15, CCL5, IL16, IL5RA, IL15, CCL14, CCL1, IL17RA, IL27, CCL21, IL34, CCL17, CXCL2, CXCL1

Column: 12014_2022_Article_9371.nxml--Proteins
Caption: between cases and controls (Bonferroni threshold 0.05/147 = 0.00034): 17 of the 38 interleukins, **2**  Immune-related proteins with differences between severe COVID-19 cases and controls in our meta-analysis of the BQC-19 and MSB results (Bonferroni adjusted threshold 0.05/147 = 0.00034)IL1R1IL1R2IL1RAPL2IL1RL1IL1RL2IL1RNIL2RBIL3RAIL4RIL7RbIL10RBIL10RA.soma2IL11RAIL12RB1IL13RA1bIL15RA.soma2IL17RB1.02 × 10–4IL18RAPIL21RIL22RA1IL22RA2IL23RIL27RACXCL chemokinesCXCL53.22 × 10–9CXCL12CXCL13CXCL14CXCL16OthersM-CSFTLR1.soma1LT-α / TNF-β
Genes (33): IFNL3, CCL7, CCL13, IL18, IFNL1, IL1A, IL19, IL6, CCL27, IFNA10, IL11, IL4, IL3, IFNA8, IL1B, IL36G, CCL24, IFNA6, IL25, IL17D, IFNL2, CCL23, IFNA4, IL36B, CCL8, CCL11, CCL26, IL13, CCL20, IL24, IL17F, CCL19, CCL22

Column: 12014_2022_Article_9371.nxml--Proteins_1
Genes (25): IL4R, IL18RAP, IL1R1, IL1RN, IL2RB, IL13RA1, CXCL13, IL11RA, IL3RA, IL22RA1, IL22RA2, IL33R, IL36R, IL17RB, CXCL12, IL1RAPL2, IL12RB1, IL27RA, IL1R2, IL23R, CXCL16, CXCL5, IL21R, CXCL14, IL7R
